Gene lists read by software from the paper's tables and supplementary files (Rummagene). Names were converted to human gene symbols, whatever the organism studied; row order is not kept.

Genes (6): ACTB, ALAS1, CTLA4, GAPDH, HPRT1, SDHA
Column: 13148_2023_Article_1525.pdf-9-Gene

Paper: PMC10327338
